Paper: PMC10303729
Gene lists read by software from the paper's tables and supplementary files (Rummagene). Names were converted to human gene symbols, whatever the organism studied; row order is not kept.

Column: 13148_2023_1521_MOESM2_ESM.xlsx-DNAm_vs_Blast_or_CD34_cells-Unnamed_10
Caption: (Macherey Nagel) and subsequently bisulfite-converted using EZ DNA Methylation Kit (Zymo research). Bisulfite-converted DNA (10–**2**)  Additional file 2. Table S3. DNA methylation results of pyrosequencing measurements
Genes (6): BMF, FTO, HLF, MYO1D, STK17A, TESC

Column: 13148_2023_1521_MOESM3_ESM.xlsx-HSPCs_vs_Leukocytes-DNAm_analysis_for_HSPCs_specific_CpG_selection
Caption: we used 450k DNAm profiles of CMPs, LMPPs, and HSCs (Additional file 1: Fig. S**3**)  Additional file 3. Table S5. Table with calculation of mean beta-values and variances for selection of candidate CpGs
Genes (703): AADACL2, AADACL3, ABCA3, ABCG1, ABHD12B, ABLIM1, ABR, ACOT7, ACP3, ACSBG1, ACSF3, ACTR3, ACVR1B, ADAM8, ADAMTS17, ADAMTSL2, ADAT1, ADGRG6, ADORA2A, ADTRP, AFF3, AIM2, AK2, AKAP9, AKT3, ALDH3B1, ALDH3B2, ALOX5AP, AMBRA1, AMOTL1, ANKRD11, ANKRD44, ANO6, ANTKMT, ANXA11, AOAH, APBB1, APMAP, APOA2, APOL3, APP, AQP9, ARAP1, ARHGAP15, ARHGAP26, ARHGAP9, ARHGEF10, ARHGEF18, ARID1A, ARID3A, ARID5A, ARSG, ASAP1, ASXL2, ATL3, ATP2A3, ATP6V1E2, ATXN1, ATXN7, ATXN7L1, AVIL, BABAM2, BAHCC1, BANP, BCAS3, BCL11A, BCL2, BEND7, BHLHE40, BIN2, BIRC3, BLNK, BMAL1, BMF, BORCS5, BORCS8-MEF2B, BPIFB4, BRCA2, BRD2, BRSK2, BTG1, BTLA, C16orf89, C19orf38, C1QTNF7, C20orf141, C3AR1, CACNA1B, CALHM1, CALR, CARS2, CASK, CASR, CBFA2T3, CCDC112, CCDC57, CCDC88B, CCDC88C, CCIN, CCL16, CCN4, CCNY, CCR2, CCSER2, CD101, CD160, CD300LB, CD34, CD44, CD48, CD53, CD55, CD5L, CDA, CDC42BPB, CDK14, CDK17, CDKAL1, CEACAM6, CEACAM8, CEBPE, CELF2, CERS6, CHD3, CHI3L2, CHLSN, CHML, CHRNA6, CHST11, CHST8, CLEC2D, CLEC4C, CMTM7, CNDP2, CNGB1, COA1, COL15A1, COL23A1, COL4A1, COL9A3, COPG1, CORO1A, COTL1, CPNE7, CREB3L2, CREM, CRISPLD2, CS, CSGALNACT1, CSK, CSTA, CTDP1, CTNNB1, CTSZ, CUL1, CUL3, CUX1, CX3CR1, CXCR1, CXCR5, CYFIP1, CYFIP2, CYP4F3, D2HGDH, DAP, DAZAP2, DDX6, DEGS1, DENND2D, DENND3, DHRS9, DIAPH1, DLG1, DNAJC5, DNTT, DOCK9, DOP1B, DOT1L, DQX1, DRC10, DUSP10, DUSP22, DYNC1H1, DYRK4, E2F1, EBF1, ECE1, EDEM1, EHD1, ELMO1, EML4, ENOX1, ENTPD1, EP400, EPB41L5, EPHA4, ERCC8, ETS1, ETS2, EYA4, EZR, F12, FAM107B, FAM120B, FAM216B, FAM53B, FARS2, FBXO31, FBXO5, FCAR, FCER1G, FCRL3, FGGY, FGR, FHIP2A, FHIT, FKBP5, FLACC1, FLRT2, FNBP1, FNDC3A, FNDC3B, FOLR3, FOXK1, FOXN3, FTO, FUT4, FXYD1, FYB1, FYN, GALK2, GALM, GALNT10, GALNT2, GAS7, GASK1A, GATAD2B, GATD3, GDI2, GFI1, GIMAP1, GIPR, GJB6, GLB1, GLRX, GMCL2, GMDS, GNG7, GNLY, GOLGA3, GPN3, GPR157, GPR171, GPR21, GPR34, GPR55, GPR65, GRB10, GRK2, GTF2I, HBP1, HCAR2, HCAR3, HDAC4, HHEX, HHLA2, HIPK1, HIPK2, HK2, HLA-DMB, HLA-DQA2, HNRNPH1, HNRNPLL, HOXB2, HRH4, HTT, ICAM2, IDH2, IFFO1, IFNGR2, IFRD1, IFT140, IGF1R, IGFBP7, IKZF1, IKZF3, IL10RA, IL12RB1, IL1RN, IL33R, IL40, INPP4A, INPP5A, IQCE, IRAK1, IRAK2, IRS2, ISG20, ITCH, ITGB2, ITPK1, ITPKB, ITPRIP, ITSN1, JAK1, JAZF1, KANSL2, KAT6A, KCNQ1, KDM2B, KDM4C, KIAA0319L, KIAA1549L, KIF13A, KLF13, KLF6, KLHL27, KLRK1, KPNA6, KRT17, KRTAP27-1, KRTAP5-7, LANCL1, LAPTM4B, LAPTM5, LAX1, LBH, LDLRAD4, LIME1, LITAF, LMNTD1, LMO4, LMTK1, LNPEP, LPCAT1, LPP, LRPAP1, LRRC71, LSP1, LTA, LTBP1, LY86, LY9, LYN, MAD1L1, MAEA, MAP3K14, MARK2, MAZ, MBNL1, MBP, MBTPS1, MDFIC, ME2, MED12L, MEF2D, MEFV, MGAT4A, MGLL, MGRN1, MIDEAS, MIPEP, MITF, MKNK1, MMS19, MNAT1, MNDA, MOB3A, MPZL3, MRPL16, MRPS6, MS4A3, MSRB1, MTF1, MUTYH, MYCT1, MYL12A, MYLK, MYO1A, MYO1D, MYO3B, N4BP1, N4BP2L1, NAA16, NADK, NADK2, NAV1, NCF2, NCF4, NCK2, NCOA2, NCOA4, NDRG1, NEO1, NFATC1, NFE2L2, NFIL3, NHERF1, NIPA2, NLRC4, NLRP3, NPC1, NPHP1, NREP, NRP1, NUP210, NXF1, NXPH3, OAZ1, ODAD4, OIT3, OLR1, ORAI2, OSBPL5, PACC1, PADI2, PAG1, PAK1, PAPSS1, PARP4, PASK, PBX1, PCK2, PDCD1, PDE4D, PDE6A, PDE6H, PDIA6, PGAM1, PGLYRP4, PHRF1, PIGL, PIK3CD, PIK3CG, PIP4K2A, PITPNB, PITPNC1, PIWIL2, PKM, PLAUR, PLEC, PLEKHA1, PLEKHA7, PNMA5, PNOC, POLD3, POLE, PPAN-P2RY11, PPM1H, PPP2R5A, PPT1, PRAG1, PRDM2, PRKAG2, PRKCA, PRKCB, PRKCQ, PRKCZ, PRKD3, PRKRIP1, PRORP, PRTFDC1, PRTN3, PSTPIP1, PTGR3, PTPN9, PTPRA, PTPRC, PTPRE, PTPRJ, PYM1, QSOX1, RAB1A, RAPGEF2, RAPGEF3, RARRES1, RASA3, RBM23, RBM38, RCAN1, RCAN2, RCAN3, RCOR1, REV3L, RFFL, RFTN1, RGS17, RHBDF2, RIN3, RNASE2, RNASE3, RNF166, RNF19A, RNF216, RNMT, ROR1, RPA3, RPTOR, RREB1, RTL4, RUNX2, RUNX3, RWDD4, S100A8, SAMD3, SAMD4A, SASH3, SATB1, SAXO1, SBNO2, SCFD2, SCHIP1, SCIMP, SDC2, SEC61A1, SECTM1, SEMA4B, SERINC5, SERPINB10, SERPINB2, SFTPD, SGK1, SH2D1A, SH3PXD2B, SH3RF2, SHBG, SHISAL2A, SIGLEC15, SIGLEC9, SLAMF1, SLC10A1, SLC11A1, SLC15A4, SLC17A3, SLC1A2, SLC22A11, SLC22A15, SLC22A23, SLC24A4, SLC25A13, SLC25A37, SLC25A42, SLC2A5, SLC33A1, SLC35H1, SLC51A, SLC5A4, SLC7A6, SLC7A8, SLC9D1, SLCO2B1, SLFN12L, SLPI, SMARCA4, SMC4, SMG1, SMIM15, SND1, SNRPB2, SNTB1, SNX11, SOCS2, SORBS2, SORCS2, SOX6, SP140, SPIN1, SPR, SRGAP2, SRSF7, SSH2, ST14, ST3GAL2, ST6GAL1, ST6GALNAC1, STAT3, STC1, STIM1, STK17A, STK38, STK38L, STK40, STX2, SVIL, SYNE1, SYNGR3, SYNJ2, SYNPO2L, SYS1, SYTL3, SYTL4, SZRD1, TAF1B, TAF1D, TANC1, TASP1, TBC1D10C, TBCD, TBL1XR1, TCERG1, TCF12, TERF2IP, TESC, TFDP1, TGFA, TGFB1, TGFBR1, TGFBR2, TGOLN2, THADA, THEMIS2, TK1, TLE4, TLR7, TM7SF3, TMBIM6, TMC3, TMEM100, TMEM163, TMEM169, TMEM187, TMEM45B, TMEM71, TMOD3, TNF, TNFAIP8, TNFSF13B, TNFSF14, TOP2B, TOX2, TP53BP2, TRA2B, TRABD, TRAF1, TRAF3, TRAF3IP3, TRERF1, TRIB1, TRIM27, TRIM35, TRIM4, TRIM69, TRIM8, TRPM1, TRPM2, TSHR, TSPAN14, TTC31, TTC7A, UACA, UBAC2, UBE2V1, UBE4A, UBR4, UBTD1, UBXN11, UCP3, UGCG, UHRF1, UNG, UPF3A, USP7, VAMP1, VGLL4, VHL, VIM, VOPP1, VPS37C, VRK2, VSIR, VTI1A, VTI1B, VWA3B, VWF, WDFY1, WDR70, XPNPEP1, XPO6, XRCC5, YPEL5, YWHAG, ZBTB12, ZBTB14, ZBTB2, ZBTB7A, ZC3H12A, ZEB2, ZFP36L1, ZFYVE21, ZHX1, ZNF217, ZNF250, ZNF414, ZNF516, ZNF689, ZNF704, ZNF710, ZNF791, ZNF853, ZP1, ZSCAN25, ZSCAN30, ZSWIM7

Column: 13148_2023_1521_MOESM3_ESM.xlsx-LMPP_vs_Others-DNAm_analysis_for_LMPP_specific_CpG_selection
Genes (103): ACTR3, ACVR1B, AIM2, ANKRD11, ANXA11, ARHGAP9, ARHGEF10, ARID3A, ASXL2, BMF, C5AR2, CCR7, CCSER2, CD101, CD48, CD55, CDC14A, CDC42BPB, CHI3L2, CMTM7, COL15A1, CSGALNACT1, CUL3, CX3CR1, CXCR1, CYB561, CYFIP2, DCAKD, DENND2D, DENND3, DIAPH1, DNAJC5, EDEM1, EPB41L5, FCRL3, FNBP1, FTO, FYB1, GLB1, GPR65, GRK6, HACL2, HDAC4, IL12RB1, INPP4A, IRAK2, ITPRIP, KLHL6, LITAF, LMAN2, LNPEP, LPAR5, MCC, MGAT4A, MGRN1, MNDA, MRPS6, MYO1D, NCOA2, NFATC1, NFE2L2, OGDH, PADI2, PAG1, PAOX, PARP4, PASK, PCSK6, PFKP, PIP4K2A, PKM, PLEKHF1, PTPRA, PTPRJ, PYM1, RASA3, RCAN2, RNASEH2B, RXRA, RYR1, SLC17A3, SLC1A2, SP140, SREBF1, STK17A, STK38L, SULF2, SYNE1, SYTL3, TBL1XR1, TGFB1, TGOLN2, TMEM63A, TNFAIP8, TRAF1, TRIM27, TRIO, TSPAN14, XPO6, ZBTB12, ZBTB7A, ZNF217, ZNF250

Column: 13148_2023_1521_MOESM3_ESM.xlsx-HSC_vs_Others-DNAm_analysis_for_HSC_specific_CpG_selection
Genes (399): ABCG1, ABHD12B, ACSF3, ACSL6, ACTR3, ADAM12, ADAP1, ADIPOQ, AFF3, AGO2, AGXT, AHRR, AIM2, AKAP13, AKAP9, ALDH3B1, ALDH3B2, ALOX5AP, ANKRD11, ANKRD13A, ANKRD44, ANXA11, AOC2, APOL3, ARAP1, ARHGAP22, ARHGAP25, ARHGAP26, ARHGAP9, ARHGEF10, ARHGEF18, ARHGEF3, ARID3A, ARSG, ASPSCR1, ASXL2, ATP6V0A1, ATXN7L1, AZU1, BCOR, BEND7, BHLHE40, BICD1, BMF, BORCS8-MEF2B, BTLA, C1orf21, C20orf141, CABP4, CACNA1C, CALHM1, CALR, CAPZB, CBFA2T3, CCDC85C, CCL3, CCN4, CCR2, CCR7, CCSER2, CD101, CD177, CD300LB, CD44, CD48, CD55, CD5L, CDC14A, CDC42BPB, CDK6, CDKN1A, CDR2, CEP83, CHADL, CHI3L2, CHLSN, CHRNA6, CHSY1, CLDN15, CLSTN1, CMTM7, COL15A1, COL1A1, CRHBP, CRIM1, CRISPLD2, CRYL1, CSGALNACT1, CSRP3, CTSZ, CUL3, CUX1, CXCR1, CYB561, CYFIP2, CYP2S1, DAP, DCAKD, DDX10, DEGS2, DENND1A, DENND2D, DIAPH1, DNAAF5, DNAJC5, DNTT, DOCK5, DOCK9, DPF1, DQX1, EDEM1, EFNA5, EGFL7, ENTPD1, EPB41L5, EPHB3, ERC1, EVL, EZR, F12, FAIM2, FAM107B, FAM53B, FAR2, FARS2, FAT3, FBXL18, FBXL6, FCER1G, FCRL3, FKBP5, FMNL2, FNBP1, FNDC3A, FNDC3B, FNIP1, FNIP2, FOXJ1, FOXO1, FTO, FYN, GAB1, GABRR1, GALNT2, GASK1B, GCLM, GDI2, GLB1, GNAI1, GNAO1, GNG2, GNG4, GPR21, GPR34, GPR65, GPRC5C, GPRIN3, GRK5, GRK6, HACL2, HCRTR2, HDAC4, HIPK1, HLF, HMGA2, HNRNPF, HOXB2, HOXB3, HOXB5, HS3ST3B1, ICAM2, IDH2, IFFO1, IFRD1, IFT140, IFT54, IL10RA, IL12RB1, IL1RN, IL33R, IL6ST, INPP5A, INPP5F, INSYN2B, IQGAP2, IRAK2, ITCH, ITGA6, ITGB2, ITGB7, ITIH1, ITPKB, ITPR1, ITPRIP, JAML, JAZF1, JMJD6, KCTD11, KDM2B, KIAA0586, KIF13A, KLF13, KLF6, KLHL6, LAPTM4B, LARP4B, LGMN, LIME1, LIPN, LITAF, LMAN2, LNPEP, LOXL2, LPAR5, LPIN1, LPP, LRP8, LY9, LYN, MAEA, MCC, MCF2L, MCU, MED12L, MEIS1, MGAT4A, MGLL, MIPEP, MKRN1, MLLT3, MNAT1, MNDA, MPO, MRPL16, MRPS6, MS4A3, MSI2, MYCT1, MYH15, MYL6, MYO1A, MYO1D, NAA16, NADK2, NCOR2, NFATC1, NFE2L2, NIPAL1, NR1D2, NR3C1, NYNRIN, ODAD4, OGDH, OR13A1, P3H2, PACS2, PADI2, PAG1, PALS1, PAOX, PARP4, PASK, PCSK6, PGLYRP4, PIK3R1, PIP4K2A, PITPNB, PKM, PLEC, PLEKHA7, PNOC, PRDM16, PRKCB, PRKCE, PRKCQ, PRKRIP1, PRPF39, PTCH2, PTGR3, PTPRA, PTPRJ, PYM1, R3HDM2, RAB27A, RAD51B, RADIL, RARRES1, RASA3, RCAN2, RCAN3, RERE, RGCC, RGS17, RIN2, RNASE2, RNASE3, RPA3, RSBN1L, RUNX2, RUNX3, RYR1, SBNO2, SCAF8, SCFD2, SCRN1, SECTM1, SEMA4B, SH3PXD2B, SHISAL2A, SIGLEC15, SIGLEC9, SLC17A3, SLC1A2, SLC22A5, SLC25A25, SLC25A28, SLC25A30, SLC2A6, SLC5A10, SLCO3A1, SLCO4A1, SLPI, SLX9, SMAD3, SMCHD1, SMYD1, SNED1, SNX11, SOCS2, SORCS2, SP140, SRGAP2, SSBP3, ST14, STAT3, STK17A, STK38L, STYXL1, SUGCT, SULF2, SUOX, SYNE1, SYNGAP1, SYNJ2, SYTL3, SYTL4, TAMALIN, TBC1D14, TBC1D22A, TECR, TESC, TESPA1, TGFA, TGOLN2, THADA, THEMIS2, TJP2, TLE3, TLR6, TMEM63A, TNFAIP8, TNFSF14, TNK2, TNRC18, TRAF1, TRAF3IP3, TRAP1, TRIB1, TRIO, TRPM2, TSBP1, TSHR, TSPAN14, TSPAN4, UBAC2, UBE2V1, UHRF1, UVRAG, VAMP1, VMP1, VOPP1, VWF, WDR88, WDR91, XPNPEP1, XPO7, XRCC3, XXYLT1, ZBTB12, ZBTB7A, ZFAND3, ZFYVE21, ZMIZ1, ZNF217, ZNF250, ZNF414, ZNF791, ZSWIM7, ZYG11B

Column: 13148_2023_1521_MOESM3_ESM.xlsx-CMP_VS_Others-DNAm_analysis_for_CMP_specific_CpG_selection
Genes (110): ADGRG6, ADORA2A, AIM2, ALCAM, ARHGAP9, ARHGEF10, ARID3A, ART4, ASXL2, BABAM2, BICD1, CCDC88A, CD48, CD55, CDC42BPB, CDK6, CEP83, CHI3L2, CMTM7, COL15A1, CPA3, CSGALNACT1, CSPP1, CUL3, CUX1, CX3CR1, CYFIP2, DDAH1, DDX6, DENND2D, DIAPH1, DLC1, DOCK9, EDEM1, EPB41L5, EPB42, ERICH5, ERMAP, FAM20B, FARS2, FECH, FKBPL, FNBP1, FOXP1, GPR65, GUCY1B1, HDAC4, HK2, IL12RB1, IL3, ITGB1, ITPRIP, JAZF1, KIF26A, KLF1, KLF6, LITAF, LRRC17, MCC, MGAT4A, MGRN1, MICAL2, MNDA, MRPS6, MSMP, MYO1D, NCK1, NEURL1B, NHLRC2, NLK, OPA1, PCSK6, PDLIM1, PELP1, PLEKHA6, PLEKHA8, PRKCQ, PRR16, PTGR3, PYM1, QRICH1, RAD51B, RAPGEF1, RIC1, RNF122, SCFD2, SHPRH, SLC17A3, SLC39A4, SND1, SP140, SULF2, SWT1, SYNE1, TBL1XR1, TESC, TGFA, UBE2V1, VAV2, VKORC1L1, VPS53, VWF, ZFAND3, ZFPM1, ZFYVE21, ZNF175, ZNF217, ZNF250, ZNF652, ZSWIM7
